Paper: PMC3627596
Source: Rummagene, which extracts columns of genes from supplementary tables. Genes are given as human symbols even where the study used another organism, and not in the table's order.

Column: supp_gkt104_nar-02730-m-2012-File006.docx-0-Identifier
Caption: Supplementary Data
Genes (79): ANP32A ANP32B ANP32E COPA COPB1 CSNK2A1 CSNK2A2 DDB1 DDX1 EFTUD2 EIF3A EIF3B EIF3F EIF3I EIF5B H2AC7 HDAC2 HNRNPC HNRNPF HNRNPU HNRNPUL1 HSPA8 HSPB1 HUWE1 KPNA6 KPNB1 MATR3 MVP NAP1L1 NPM1 NUCLEOLIN PABPC1 PRPF8 PUF60 RPL10 RPL12 RPL17 RPL18 RPL21 RPL22 RPL27A RPL3 RPL30 RPL4 RPL5 RPL6 RPL7 RPL7A RPL8 RPLP0 RPS13 RPS15 RPS2 RPS23 RPS24 RPS3A RPS8 RPS9 SF3B1 SF3B3 SNRNP200 SNRPA1 SNRPD1 SNRPD3 SNRPE SNRPN SRP19 SRP68 SRP72 SRSF1 SSB SSRP1 SUPT16H TUBA1B U2AF1 U2AF2 VCP VIRMA YBX1

Column: gkt104.nxml--Identifier
Caption: HaloTag only samples. Seventy-three proteins were identified in this manner as potential H1.0-binding partners (**Table 1**)  Candidate H1.0-binding proteins grouped by common functionSNRPD1SNRPD3SNRPESNRPNSF3A3SF3B1SF3B2SF3B3SF3B14U2AF1U2AF2SNRPA1EFTUD2SNRNP200PRP8SRSF1SRSF2PUF60HNRNPA2B1HNRNPCHNRNPDHNRNPFRBMXHNRNPH1HNRNPMHNRNPUHNRPUL1YBX1DDX1ILF2PCBP1TPRRBM39NCLNPM1SUPT16HSSRP1CSNK2A2CSNK2A1HDAC2NOLC1DDX5DDX21SSBMATR3RPS2RPS3ARPS8RPS9RPS13RPS15RPS23RPS24RPLP0RPL3RPL4RPL5RPL6RPL7RPL7ARPL8RPL10RPL12RPL17RPL18RPL21RPL22RPL27ARPL30EIF3AEIF3BEIF3FEIF3IEIF3LEIF5BPABPC1PABPC4SRP19SRP68SRP72KPNA6KPNB1RANGAP1MVPCOPACOPB1HIST1H1BHIST2H2ACHIST1H4ANAP1L1HP1BP3TAF15ANP32AANP32BANP32EKIAA1429DDB1XRCC5XRCC6HUWE1VCPLUC7L2HSPA8HSPB1MYL12BMYL6RNH1
Genes (106): ANP32A ANP32B ANP32E COPA COPB1 CSNK2A1 CSNK2A2 DDB1 DDX1 DDX21 DDX5 EFTUD2 EIF3A EIF3B EIF3F EIF3I EIF3L EIF5B H1-5 H2AC20 H4C1 HDAC2 HNRNPA2B1 HNRNPC HNRNPD HNRNPF HNRNPH1 HNRNPM HNRNPU HNRNPUL1 HP1BP3 HSPA8 HSPB1 HUWE1 ILF2 KPNA6 KPNB1 LUC7L2 MATR3 MVP MYL12B MYL6 NAP1L1 NOLC1 NPM1 NUCLEOLIN PABPC1 PABPC4 PCBP1 PUF60 RANGAP1 RBM39 RBMX RNH1 RPL10 RPL12 RPL17 RPL18 RPL21 RPL22 RPL27A RPL3 RPL30 RPL4 RPL5 RPL6 RPL7 RPL7A RPL8 RPLP0 RPS13 RPS15 RPS2 RPS23 RPS24 RPS3A RPS8 RPS9 SF3A3 SF3B1 SF3B2 SF3B3 SF3B6 SNRNP200 SNRPA1 SNRPD1 SNRPD3 SNRPE SNRPN SRP19 SRP68 SRP72 SRSF1 SRSF2 SSB SSRP1 SUPT16H TAF15 TPR U2AF1 U2AF2 VCP VIRMA XRCC5 XRCC6 YBX1

Column: supp_gkt104_nar-02730-m-2012-File008.docx-0-
Caption: Supplementary Data
Genes (287): ACIN1 ACTL6A ACTN4 ANP32A ANP32B ANP32E AP3B1 ARCN1 ARHGEF2 BAG2 BCCIP CAND1 CAPRIN1 CAPZA1 CCAR2 CCT6A COPA COPB1 COPB2 COPE COPG1 COPS4 CSNK2A1 CSNK2A2 CSNK2B CTNNBL1 CUTA DCTN1 DCTN2 DDB1 DDX1 DDX21 DDX23 DDX39A DDX3X DDX3Y DDX5 DDX50 DHPS DHX15 DHX9 DKC1 DNAJA1 DSG1 DSP EEF1A2 EFTUD2 EIF3A EIF3B EIF3D EIF3E EIF3F EIF3H EIF3I EIF3K EIF3L EIF5B EIF6 ENO1 FLG2 GAPDH GRM6 H1-10 H1-2 H1-4 H1-5 H2AC20 H2AX H2BC11 H2BC12 H4C1 HDAC1 HDAC2 HNRNPA1 HNRNPA2B1 HNRNPA3 HNRNPC HNRNPD HNRNPF HNRNPH1 HNRNPH3 HNRNPM HNRNPR HNRNPU HNRNPUL1 HNRNPUL2 HP1BP3 HSP90AA1 HSP90AB1 HSP90B1 HSPA1A HSPA5 HSPA8 HSPB1 HUWE1 HYDIN ILF2 ILF3 INTS3 IPO7 IWS1 JUP KHDRBS1 KPNA1 KPNA2 KPNA4 KPNA6 KPNB1 LARP7 LEO1 LGALS7 LUC7L LUC7L2 LUC7L3 MACROH2A1 MAGED2 MAP1B MATR3 MCM7 MVP MYH10 MYL12B MYL6 NAP1L1 NAP1L4 NASP NDUFS1 NIP7 NLGN2 NOLC1 NOP2 NOP56 NOP58 NPM1 NUCLEOLIN PABPC1 PABPC4 PAF1 PCBP1 PNMA2 PPP1CB PPP1R12A PRMT5 PRP4K PRPF6 PSMC1 PSMC2 PSMC4 PSMC5 PSMD1 PSMD11 PSMD12 PSMD13 PSMD14 PSMD2 PUF60 PURA RALY RANGAP1 RBBP4 RBBP7 RBM14 RBM39 RBMXL1 RNH1 RNPS1 RPA1 RPA2 RPA3 RPL10 RPL10A RPL11 RPL12 RPL15 RPL17 RPL18 RPL18A RPL19 RPL21 RPL22 RPL23A RPL24 RPL27A RPL28 RPL29 RPL3 RPL30 RPL31 RPL4 RPL5 RPL6 RPL7 RPL7A RPL8 RPL9 RPLP0 RPLP2 RPS11 RPS12 RPS13 RPS14 RPS15 RPS16 RPS17 RPS18 RPS2 RPS23 RPS25 RPS26 RPS3A RPS5 RPS6 RPS7 RPS8 RPS9 RPSA RUNX1 RUVBL2 SAFB SAP18 SART3 SET SF3A1 SF3A3 SF3B1 SF3B2 SF3B3 SF3B4 SF3B6 SKIC8 SMARCA4 SMARCB1 SMARCC1 SMARCC2 SMC1A SMC3 SNRNP200 SNRNP40 SNRPA SNRPA1 SNRPB2 SNRPC SNRPD1 SNRPD3 SNRPE SNRPF SNRPN SRP19 SRP68 SRSF1 SRSF10 SRSF2 SRSF3 SRSF5 SRSF6 SRSF7 SRSF9 SSB SSRP1 STAG2 SUPT16H TAF15 THRAP3 TOP2B TPM1 TPR TRA2B TUBA1B TUBA1C TUBA4A TUBB2B TUBB4A TUBB4B TUBB6 U2AF1 U2AF2 UBTF UNC13C VCP VIM VIRMA WASHC4 WASHC5 WDR5 XRCC5 XRCC6 YBX1

Column: gkt104.pdf-4-Identifier
Genes (62): CSNK2A1 CSNK2A2 DDX1 DDX21 DDX5 EFTUD2 HDAC2 HNRNPA2B1 HNRNPC HNRNPD HNRNPF HNRNPH1 HNRNPM HNRNPU HNRNPUL1 ILF2 MATR3 NOLC1 NPM1 NUCLEOLIN PCBP1 PUF60 RBM39 RBMX RPL10 RPL12 RPL3 RPL4 RPL5 RPL6 RPL7 RPL7A RPL8 RPLP0 RPS13 RPS15 RPS2 RPS23 RPS24 RPS3A RPS8 RPS9 SF3A3 SF3B1 SF3B2 SF3B3 SF3B6 SNRNP200 SNRPA1 SNRPD1 SNRPD3 SNRPE SNRPN SRSF1 SRSF2 SSB SSRP1 SUPT16H TPR U2AF1 U2AF2 YBX1

Column: gkt104.pdf-5-Identifier
Genes (44): ANP32A ANP32B ANP32E COPA COPB1 DDB1 EIF3A EIF3B EIF3F EIF3I EIF3L EIF5B H1-5 H2AC20 H4C1 HP1BP3 HSPA8 HSPB1 HUWE1 KPNA6 KPNB1 LUC7L2 MVP MYL12B MYL6 NAP1L1 PABPC1 PABPC4 RANGAP1 RNH1 RPL17 RPL18 RPL21 RPL22 RPL27A RPL30 SRP19 SRP68 SRP72 TAF15 VCP VIRMA XRCC5 XRCC6

Column: supp_gkt104_nar-02730-m-2012-File007.docx-0-Identifier
Caption: Supplementary Data
Genes (183): ACIN1 ACTL6A ACTN4 AP3B1 ARCN1 ARHGEF2 BAG2 BCCIP CAND1 CAPRIN1 CAPZA1 CCAR2 CCT6A COPB2 COPE COPG1 COPS4 CSNK2B CTNNBL1 CUTA DCTN1 DCTN2 DDX23 DDX39A DDX3X DDX3Y DDX50 DHPS DHX15 DHX9 DKC1 DNAJA1 DSG1 DSP EEF1A2 EIF3D EIF3E EIF3H EIF3K EIF6 ENO1 FLG2 GAPDH GRM6 H1-10 H1-2 H1-4 H2AX H2BC11 H2BC12 HDAC1 HNRNPA1 HNRNPA3 HNRNPH3 HNRNPR HNRNPUL2 HSP90AA1 HSP90AB1 HSP90B1 HSPA1A HSPA5 HYDIN ILF3 INTS3 IPO7 IWS1 JUP KHDRBS1 KPNA1 KPNA2 KPNA4 KPNB1 LARP7 LEO1 LGALS7 LUC7L LUC7L3 MACROH2A1 MAGED2 MAP1B MCM7 MYH10 NAP1L4 NASP NIP7 NLGN2 NOP2 NOP56 NOP58 PAF1 PNMA2 PPP1CB PPP1R12A PRMT5 PRP4K PRPF6 PSMC1 PSMC2 PSMC4 PSMC5 PSMD1 PSMD11 PSMD12 PSMD13 PSMD14 PSMD2 PURA RALY RBBP4 RBBP7 RBM14 RNPS1 RPA1 RPA2 RPA3 RPL10A RPL11 RPL15 RPL18A RPL19 RPL23A RPL24 RPL28 RPL29 RPL31 RPL9 RPLP2 RPS11 RPS12 RPS14 RPS16 RPS17 RPS18 RPS25 RPS26 RPS5 RPS6 RPS7 RPSA RUNX1 RUVBL2 SAFB SAP18 SART3 SET SF3A1 SF3B4 SKIC8 SMARCA4 SMARCB1 SMARCC1 SMARCC2 SMC1A SMC3 SNRNP40 SNRPA SNRPB2 SNRPC SNRPF SRSF10 SRSF3 SRSF5 SRSF6 SRSF7 SRSF9 STAG2 THRAP3 TOP2B TPM1 TRA2B TUBA1B TUBA1C TUBA4A TUBB2B TUBB4A TUBB4B TUBB6 UBTF UNC13C VIM WASHC4 WASHC5 WDR5
